Paper: PMC3961309
Gene lists read by software from the paper's tables and supplementary files (Rummagene). Names were converted to human gene symbols, whatever the organism studied; row order is not kept.

Column: pone.0092262.s004.pdf-0-Unnamed_0
Caption: GAPDH and PP2A, respectively, while EF-1α (2.37) showed maximum variability across all the samples (**Table S3**)  Data statistics of Cq values of candidate reference genes. (PDF)  Click here for additional data file
Genes (6): GAPDH PTPA RSAD2 TBP TIPRL TUB
